Paper: PMC11706895
Source: Rummagene, which extracts columns of genes from supplementary tables. Genes are given as human symbols even where the study used another organism, and not in the table's order.

Column: 10856_2024_Article_6849.nxml-Table_2-Gene
Genes (12): ALPL DCN MRC1 FN1 GAPDH CD163 IL6 IDO1 IL10 CD86 BGLAP CD80
